Paper: PMC12249400
Gene lists read by software from the paper's tables and supplementary files (Rummagene). Names were converted to human gene symbols, whatever the organism studied; row order is not kept.

Column: cancers-17-02212.nxml-Table_1-Upstream_Regulator
Genes (24): SP1, CTNNB1, SMAD4, IL6, TEAD1, SMAD3, STAT4, AKT1, CD44, IL4, VEGFA, SMARCA4, STAT1, OSM, SMAD2, HIF1A, IGF1R, IL5, TEAD4, YAP1, IGF2BP1, FOXA2, FOXO3, FGF2
